Paper: PMC6279594
Gene lists read by software from the paper's tables and supplementary files (Rummagene). Names were converted to human gene symbols, whatever the organism studied; row order is not kept.

Column: v1.xml-Table_1-Gene_Name
Genes (35): TMEM45A, ALDOC, PFKFB4, BNIP3, LOX, NDRG1, ANGPTL4, ARLN, HK2, FGF11, DARS1, P4HA1, EGLN1, PGK1, ALDOA, POFUT4, PPP1R3C, CASP14, LDHA, PDK1, ANKRD37, SPAG4, SLC2A1, CA9, EGLN3, VLDLR, DDIT4, GBE1, DNAH11, CCNG2, BNIP3L, PPFIA4, STC1, VEGFA, CFAP96
